Source: Rummagene, which extracts columns of genes from supplementary tables. Genes are given as human symbols even where the study used another organism, and not in the table's order.

Genes (25): ACTB AHI1 CASK CHMP1A COL4A1 DCHS1 DCX DEPDC5 DYNC1H1 FLNA FOXG1 KIF1A KIFBP NIPBL NSDHL PIGG POMGNT1 SON TMEM237 TSEN54 TUBA1A TUBB2A TUBB2B WDR62 ZBTB18
Column: fcae056.nxml-Table_1-Gene

Genes (6): ACO2 AP4B1 ATP1A3 CEP85L PAFAH1B1 RELN
Column: fcae056.nxml-Table_2-Gene

Genes (63): ACTB ACTG1 ADGRG1 AHI1 AKT3 AMPD2 ANKLE2 AP4B1 AP4E1 AP4M1 AP4S1 ARCN1 ARFGEF2 ARL13B ARMC8 ARX ASPM ASTN1 ATP1A2 ATR ATRX AUTS2 B3GALNT2 B3GNT2 B4GAT1 B9D1 B9D2 BCL11A BICD2 BPTF BRAF BRD4 BRF1 BUB1B CASK CC2D2A CDK13 CDK5RAP2 CDK6 CDKL5 CDON CDT1 CENPE CEP135 CEP152 CEP290 CEP41 CEP55 CEP63 CHAMP1 CHMP1A CLP1 COL18A1 COL3A1 COL4A1 CPAP DCHS1 DDX3X DISP1 DLL1 EXOSC3 FGF8 FKRP
Column: fcae056_supplementary_data.docx-0-Holoprosencephaly_and_septo-optic_dysplasia_v38_1_2

Genes (70): ACTB ACTG1 AHI1 AMPD2 ARL13B ARMC8 ARX AUTS2 B3GALNT2 B3GNT2 B4GAT1 B9D1 B9D2 BCL11A BRF1 CASK CC2D2A CDON CEP290 CEP41 CEP55 CHD4 CHMP1A CLP1 CLTC COL3A1 CTCF CTNNA2 CTU2 DDX3X DEPDC5 DISP1 DLL1 DNA2 DNM1L DONSON DYNC1H1 DYRK1A EFTUD2 EIF2S3 EML1 EMX2 EOMES ERMARD EXOSC3 FAT4 FDXR FGF8 FIG4 FKRP FOXG1 GRIN1 GRIN2B H4C3 IER3IP1 INTS8 KIF11 KIF14 KIFBP KLHL7 KNL1 LAGE3 LARP7 LIG4 LINGO1 MCPH1 MECP2 MED17 MFSD2A MTOR
Column: fcae056_supplementary_data.docx-0-Holoprosencephaly_and_septo-optic_dysplasia_v38_1_2_1

Genes (66): CHD4 CLTC CPLANE1 CRADD CSPP1 CTCF CTNNA2 CTU2 DCX DEPDC5 DNA2 DNM1L DONSON DYNC1H1 DYRK1A EFTUD2 EIF2S3 EML1 EMX2 EOMES ERMARD EXOSC5 EXOSC8 EXOSC9 FAT4 FDXR FGFR1 FIG4 FKTN FOXC1 FOXG1 FOXP1 FZD3 GAS1 GLI2 GLI3 GMPPB GPAA1 GRIN1 GRIN2B H4C3 IER3IP1 INPP5E INTS8 ITPR1 KAT5 KCNC3 KIF11 KIF14 KIF7 KIFBP KLHL7 KNL1 LAGE3 LAMC1 LARGE1 LARP7 LIG4 LINGO1 MCPH1 MECP2 MED17 MFSD2A MKS1 MTOR NID1
Column: fcae056_supplementary_data.docx-0-Holoprosencephaly_and_septo-optic_dysplasia_v38_1_2_2

Genes (67): CPLANE1 CRADD CSPP1 CTNNA2 DCX DYNC1H1 EML1 EXOSC5 EXOSC8 EXOSC9 FGFR1 FKTN FLNA FOXC1 FOXP1 FZD3 GAS1 GLI2 GLI3 GMPPB GPAA1 INPP5E INTS8 ITPR1 KAT5 KCNC3 KIF5C KIF7 L1CAM LAMC1 LAMC3 LARGE1 MAP1B MKS1 MRE11 MSMO1 NACC1 NBN NCAPD2 NCAPD3 NCAPH NDE1 NHEJ1 NID1 NIN NPRL2 NPRL3 NSD2 NSDHL NUP107 NUP188 OCLN ORC1 ORC4 ORC6 OSGEP PAFAH1B1 PAX6 PCGF2 PCNT PCYT2 PHC1 PIGH PNKP POGZ POMT1 PPP1R15B
Column: fcae056_supplementary_data.docx-0-Holoprosencephaly_and_septo-optic_dysplasia_v38_1_2_3

Genes (66): BLTP1 CRPPA FLNA HESX1 KIF2A KIF5C L1CAM LAMA2 LAMB1 LAMC3 LARGE1 MAP1B MRE11 MSMO1 NACC1 NBN NCAPD2 NCAPD3 NCAPH NDE1 NHEJ1 NIN NODAL NPHP1 NPHP3 NPRL2 NPRL3 NSD2 NSDHL NUP107 NUP188 OCLN OFD1 OPHN1 ORC1 ORC4 ORC6 OSGEP PAFAH1B1 PAX6 PCGF2 PCLO PCNT PCYT2 PDE6D PHC1 PIGH PNKP POGZ POMGNT1 POMGNT2 POMT1 PPP1CB PPP1R12A PPP1R15B PTCH1 PUS3 RAB11B RARS2 RELN RPGRIP1L SEPSECS SETD2 SUFU TCTN1 TCTN2
Column: fcae056_supplementary_data.docx-0-Holoprosencephaly_and_septo-optic_dysplasia_v38_1_2_4

Genes (64): BLTP1 CRPPA HESX1 KIF2A KIF5C LAMA2 LAMB1 LARGE1 MAP1B NODAL NPHP1 NPHP3 OFD1 OPHN1 PCLO PDE6D PI4KA PIK3CA PIK3R2 POMGNT1 POMGNT2 PPP1CB PPP1R12A PQBP1 PTCH1 PTEN PTPN23 PUF60 PUS3 RAB11B RAB18 RAB3GAP1 RAB3GAP2 RAC1 RARS2 RBBP8 RELN RPGRIP1L RTTN RUSC2 SASS6 SELENOI SEPSECS SETD2 SHH SIX3 SLC1A4 SLC25A19 SLC2A1 SLC9A6 STAG1 STAMBP STIL STRADA SUFU TAF2 TBC1D20 TBCD TCF4 TCTN1 TCTN2 TMX2 TOP3A TP53RK
Column: fcae056_supplementary_data.docx-0-Holoprosencephaly_and_septo-optic_dysplasia_v38_1_2_5

Genes (62): CRIPTO MAP1B NDE1 PAFAH1B1 PI4KA PIK3CA PIK3R2 POMT1 POMT2 PQBP1 PTEN PTPN23 PUF60 RAB18 RAB3GAP1 RAB3GAP2 RAC1 RARS2 RBBP8 RELN RTTN RUSC2 RXYLT1 SASS6 SELENOI SHH SIX3 SLC1A4 SLC25A19 SLC25A46 SLC2A1 SLC9A6 SNAP29 SPTBN2 SRD5A3 STAG1 STAMBP STIL STRADA TAF2 TBC1D20 TBC1D23 TBCD TBCK TCF4 TCTN3 TMEM138 TMEM216 TMEM231 TMEM237 TMEM67 TMX2 TOE1 TOP3A TP53RK TRAPPC6B TSEN15 TSEN2 TSEN34 TSEN54 TTC21B VLDLR
Column: fcae056_supplementary_data.docx-0-Holoprosencephaly_and_septo-optic_dysplasia_v38_1_2_6

Genes (57): CRIPTO NDE1 NEDD4L PAFAH1B1 POMT1 POMT2 RELN RXYLT1 SHH SIX3 SLC25A46 SNAP29 SPTBN2 SRD5A3 SRPX2 STIL TBC1D23 TBCK TCTN3 TMEM138 TMEM216 TMEM231 TMEM237 TMEM67 TOE1 TPRKB TRAIP TRAPPC12 TRAPPC6B TRAPPC9 TRIO TRIP13 TRIT1 TRMT10A TSC1 TSC2 TSEN15 TSEN2 TSEN34 TSEN54 TTC21B TUBA1A TUBA8 TUBB TUBB2B TUBB3 TUBGCP6 UBE3A UNC80 USP18 VLDLR VRK1 WDR37 WDR4 WDR62 ZEB2 ZNF335
Column: fcae056_supplementary_data.docx-0-Holoprosencephaly_and_septo-optic_dysplasia_v38_1_2_7

Genes (44): NEDD4L RXYLT1 SRPX2 TGIF1 TMEM216 TMTC3 TPRKB TRAIP TRAPPC12 TRAPPC6B TRAPPC9 TRIO TRIP13 TRIT1 TRMT10A TSC1 TSC2 TSEN2 TSEN34 TSEN54 TUBA1A TUBA8 TUBB TUBB2B TUBB3 TUBGCP6 UBE3A UFM1 UNC80 USP18 VLDLR VPS53 VRK1 WDR37 WDR4 WDR62 WDR81 WDR91 WNT1 ZEB2 ZIC1 ZIC2 ZIC4 ZNF335
Column: fcae056_supplementary_data.docx-0-Holoprosencephaly_and_septo-optic_dysplasia_v38_1_2_8

Genes (62): ABCC9 ACSL4 ACTB ACTG1 ADA2 ADAR ADGRG1 AMPD2 ARFGEF2 ASPA ATRX BRF1 CBL CENPE CHD3 CLN3 CPLANE1 DCHS1 DLD EED EOMES FA2H FOXH1 GAS1 GNAQ GUSB HMGB3 ITM2B KCTD7 KLHL7 LARGE1 MANBA MPDZ NCAPD2 NID1 NPRL3 OFD1 PDP1 PEX1 PEX7 PGK1 PLA2G6 PLCB1 POMGNT2 POMK PRICKLE1 PRICKLE2 RAB39B RBM10 RPGRIP1L SCN2A SLC12A6 SON SRPX2 SYNJ1 TCIRG1 TMEM237 TSC1 TUBB2A UPF3B WDR62 ZIC1
Column: fcae056_supplementary_data.docx-1-A2ML1

Genes (60): AMER1 ARCN1 ASNS ATRIP BRD4 BUB1B C19orf12 CA2 CACNA1H CACNB4 CASK CASR CDT1 CHD2 CLCN7 CP CRPPA CTNNB1 DCAF17 DLAT DYRK1A EOGT EZH2 FOXG1 GAMT GNAI2 GRIN2B H4C3 KCNT1 KLF8 LAMC3 MAN2B1 MLYCD NBN NHLRC1 NPRL2 OCLN PDHX PDP1 PEX5 PEX7 PIK3R2 PLA2G6 POMGNT1 POMGNT2 PRICKLE1 RAB34 RBBP8 SCN1B SIX3 SNX10 SRD5A3 SYNGAP1 TCF4 TMEM231 TRMT10A TUBB UNC80 WDR45 ZEB2
Column: fcae056_supplementary_data.docx-1-BRWD3

Genes (59): ALDH7A1 APP ASAH1 ATR BRAF CDON CHAMP1 CLCN4 COX7B CTSK CTU2 CUL4B CYP27A1 D2HGDH DAG1 DARS1 DKC1 DYNC1H1 EMX2 EXOSC9 FH FOXC1 GALNS GMPPB GRIN2A HGSNAT IQSEC2 KCNQ3 KIFBP LAMC1 MAGT1 MLC1 NHEJ1 NPHP3 PDHB PDHX PEX3 PEX5 PIK3CA PIK3R2 POLR3B POMGNT1 PQBP1 RAB18 RAB34 RASGRP2 RNF135 SCN1A SHROOM4 SNAP29 SPTBN2 SYN1 TCF20 TMEM216 TRIT1 TUBA8 UFM1 WDR4 ZDHHC9
Column: fcae056_supplementary_data.docx-1-CTSA

Genes (61): APC2 ARX ATP7A BPTF CDKN1C CEP85L CKAP2L COL4A2 CTNNA2 DISP1 DONSON EML1 EXOSC8 FGFR3 FIG4 FKRP FKTN FLNA FLNB FLVCR2 FMR1 GALC GLI3 GRIN1 HEXB HYAL1 INTS8 KCNQ2 KIF7 LAMB1 MACF1 MKS1 NAGLU NFIX NPHP1 NUP188 PDHA1 PDHB PEX26 PEX3 PIGH PIK3CA POLR3A POLR3B PPT1 PQBP1 RAB11B RASA2 RNF125 SCARB2 SHOC2 SMS SPTAN1 SUZ12 TBCK TMEM138 TRIP13 TUBA3E UBE3A WDR37 ZDHHC15
Column: fcae056_supplementary_data.docx-1-FIBP

Genes (61): AKT3 AP4S1 ARSB ATP6V0A2 BICD2 CDKL5 CEP63 CIT COL4A1 CTCF DIS3L2 DOK7 ELP1 EXOSC5 FGFR1 GABRG2 GLI2 GRIA3 HEXA HUWE1 IDS IDUA IER3IP1 IGBP1 IKBKG IL1RAPL1 INPP5E KCNH5 KIF5C LAMA2 LZTR1 MCOLN1 NAGA NFIB NOTCH3 NUP107 PDGFRB PDHA1 PEX2 PEX26 PIEZO2 PIGH POGZ POLR3A PPP2R5D PPT1 QARS1 RARS2 RNASEH2C SASS6 SHH SMPD4 SPRED1 SUFU TBCD THOC6 TRIO TUBA1A UBE2A WASHC5 YWHAE
Column: fcae056_supplementary_data.docx-1-IBA57

Genes (61): AFG2A AKT1 AP4M1 ARMC8 ATP6AP2 BCL11A CDK6 CEP55 CHRNB2 COL3A1 CSTB DIAPH1 DOCK6 EIF2S3 EXOSC3 FGF8 GABRD GLDC GPSM2 HESX1 HTRA1 KCNC3 KIF2A LAGE3 LRP5 MBTPS2 MECP2 MED12 MED17 MEF2C METTL5 MFSD2A MID1 NACC1 NF1 NOTCH1 NSMCE2 PAFAH1B1 PDE6D PDGFRB PEX19 PEX2 PIBF1 PIEZO2 PNPO POGZ PPP1R15B PPP2R5D RAI1 RNASEH2B SAMHD1 SGSH SMO STXBP1 TBC1D7 THOC2 TREX1 TTC21B TYROBP VRK1 XRCC4
Column: fcae056_supplementary_data.docx-1-MCPH1

Genes (62): AHI1 AP4E1 ARL13B ATP1A2 B9D2 CDK5RAP2 CEP41 CHRNA4 COL18A1 CSPP1 DHCR7 DNMT3A EIF2B5 ETFDH FGD1 GABRA1 GLB1 GPC3 HERC2 HSD17B4 KATNB1 KIFBP L2HGDH LRP2 MBD5 NAA10 NEXMIF NOL3 NSDHL OSTM1 PANK2 PAX6 PCDH19 PCGF2 PCLO PCNT PCYT2 PDE6D PEX16 PEX19 PI4KA PIBF1 PNKP PNPO PPP1R12A PPP1R15B PSAP PYCR2 RAF1 RNASEH2A RXYLT1 SGCE SMC3 SOX9 STUB1 TBC1D24 TGIF1 TRAPPC9 TSPAN7 TUBGCP6 VPS53 XK
Column: fcae056_supplementary_data.docx-1-PAK3

Genes (62): AGTR2 AP4B1 ARID1B ATP13A2 B9D1 CDK5 CEP290 CHRNA2 CNTNAP2 CRPPA DHCR24 DNM1L EIF2B3 ETFB FERMT3 FZD3 GK GPAA1 HERC1 HSD17B10 KAT6B KIF14 L1CAM LINGO1 MAST1 MYCN NEU1 NODAL NSD2 OSGEP PANK2 PAX6 PCDH19 PCGF2 PCLO PCNT PCYT2 PEX14 PEX16 PHGDH PI4KA PLK4 PNKP PPP1CB PPP1R12A PRUNE1 PSAP PUS3 RAD21 RIT1 RUSC2 SF3B4 SMC1A SOX3 STRADA TBC1D23 TGFB1 TRAPPC6B TSEN54 TUBGCP4 VPS13B WWOX
Column: fcae056_supplementary_data.docx-1-PAK3_1

Genes (62): AGMO AP1S2 ARID1A ASXL3 B4GAT1 CDK13 CEP152 CHMP1A CLTC CRIPT CRIPTO DEPDC5 DNA2 EHMT1 ETFA FDXR FUCA1 GFAP GOSR2 HEPACAM HRAS KAT6A KIF11 KRAS LIG4 MAP2K2 MYBPC1 NEDD4L NLGN4X NSD1 ORC6 PEX13 PEX14 PHF8 PHGDH PLEKHM1 PLK4 PORCN PPP1CB PRRT2 PRUNE1 PTCH2 PTCHD1 PTEN PTH1R PTPN11 PTPN23 PUF60 RAC1 RIN2 RTTN SETD2 SLC25A1 SMARCE1 SOX11 STIL TBC1D20 TRAPPC12 TSEN34 TUBG1 VPS13A WNT1
Column: fcae056_supplementary_data.docx-1-PTCH1

Genes (62): AGA ANKLE2 ARHGEF6 ASXL2 B3GNT2 BLTP1 CDC6 CEP135 CHD8 CLP1 CREBBP DDX3X DMRTA2 EFTUD2 ERMARD FAT4 FTSJ1 GDI1 GNS HDAC8 HPRT1 KAT5 KPTN LGI1 MAP2K1 MTOR NDE1 NLGN3 NRXN1 ORC4 PEX12 PEX13 PHF6 PHF8 PLEKHG6 PLEKHM1 POMT2 PORCN PRKDC PRRT2 RAB40AL RHEB RRAS SEPSECS SLC1A4 SLC25A22 SLC25A46 SLC2A1 SLC9A6 SMARCA2 SMARCA4 SMARCB1 SOST STAU2 TAOK1 TCTN3 TMX2 TRAIP TSEN2 TUBB4A VLDLR WDR91
Column: fcae056_supplementary_data.docx-1-SLC25A19

Genes (62): AFF2 ANKH ARHGEF15 ASTN1 B3GALNT2 CCND2 CHD7 CLN6 CPAP CRADD DDX11 DLL1 EFHC1 EPM2A FANCB FTL GCSH GNPTG HCN1 HNRNPK JAM3 KDM6A KNL1 LEMD3 MAP1B MSMO1 NCAPH NIPBL NRAS ORC1 PEX10 PEX12 PHC1 PHF6 PLEKHG2 PLEKHG6 POMT1 POMT2 PRKACA PRKDC RAB3GAP2 RELN RPS6KA3 SELENOI SLC17A5 SOS2 STAMBP TAF2 TCTN2 TMTC3 TNFSF11 TOE1 TOP3A TP53RK TPP1 TPRKB TRAF7 TSEN15 TUBB3 VDAC1 WDR81 ZIC4
Column: fcae056_supplementary_data.docx-1-TNFRSF11A

Genes (60): AMT ARHGAP31 ASPM AUTS2 CC2D2A CENPF CHD4 CLN5 CPT2 DCX DLG3 EEF1A2 EPG5 FAM20C FOXP1 GCDH GNPTAB HCFC1 HNRNPDL ITPR1 KDM5C KMT2E LARP7 MAOA MRE11 NCAPD3 NIN NR2E1 OPHN1 PEX1 PEX10 PGK1 PHC1 PLCB1 PLEKHG2 POMK POMT1 PRICKLE2 PRKACA RAB3GAP1 RBPJ RPL10 SCN8A SLC16A2 SOS1 STAG1 SYP TCTN1 TMEM67 TSC2 TUBB2B USP18 WDR73 ZIC2 ZNF335 ZNF41 ZNF423 ZNF674 ZNF711 ZNF81
Column: fcae056_supplementary_data.docx-1-ZMYM3

Genes (37): ACADM ACD ACSL3 ACVR1B ACY3 ADGRF3 ADGRG1 AKT1S1 AMER3 ANO5 ANP32A ARAF ARF1 ARFGEF1 ARHGEF7 ARHGEF9 ARL3 ARMC9 ARNT2 ASH1L ATG5 ATP1A3 B3GNT2 B4GALT1 BICD1 BLM BOC BORCS5 BTBD10 DEPDC1B FBXL19 KIFBP MKKS PIGS PXN SESN1 TUBA3D
Column: fcae056_supplementary_data.docx-2-AC068580_4

Genes (39): CCDC88C CDC45 CDK4 CELSR1 CEP104 CEP120 CEP170 CES1 CETN3 CFL2 CHN1 CIC CLIP1 CMIP CNDP2 CNKSR1 CNKSR2 COPB2 CPLANE1 CTSD CTU1 CYBRD1 DAB1 DACT1 DCC DCLK2 DCLRE1B DCTN2 DDR2 DDX59 DEPDC1 FBRSL1 IFT38 KIAA0753 MIOS PGR PTK2 SEL1L TUBA3C
Column: fcae056_supplementary_data.docx-2-CCDC22

Genes (39): CACNB1 DNM1 DPP6 DYNC1I2 DYNC1LI1 DYNC1LI2 DYNLRB1 DYNLRB2 DYNLT1 DYNLT3 EBF3 EFNB3 EGFR EIF2AK4 EIF4B EIF4E EIF4EBP1 EMG1 EML4 ERLEC1 ESR1 EVC2 EXOC3L2 EXOC4 EXOSC1 EXOSC2 EXOSC4 EXOSC6 EXOSC7 EZR F3 FARP2 FBRS KIAA0586 MICALL2 PEX6 PTF1A SEH1L TUBA1C
Column: fcae056_supplementary_data.docx-2-DNAL4

Genes (39): CACNA1E DNAH11 GJB1 GLI1 GLIS3 GLT8D1 GLT8D2 GMNN GMPPA GON7 GPM6B GRB2 GRIN3A GXYLT1 GXYLT2 HHAT HHIP HOXB1 HSPG2 HSPH1 HYLS1 IFT172 IFT88 IGF1 IHH IL21 INO80 INVS ITGB6 ITPR2 ITPR3 KATNA1 KATNIP KCTD20 MGAT1 PDK1 PSPH SEC13 TUBA1B
Column: fcae056_supplementary_data.docx-2-GAN

Genes (39): CACNA1B DIS3 FRS3 KLC2 KMT2D KNL1 KSR1 LAMA1 LAMTOR1 LAMTOR2 LAMTOR3 LAMTOR4 LAMTOR5 LARGE1 LARGE2 LARP1B LOX LPIN1 LRP8 LRPAP1 LRRCC1 MAFB MAG MAP1A MAPK3 MAPKAP1 MAPT MAST3 MATN4 MCM3AP MCM5 MDM2 METTL1 MFNG PCSK7 PSAT1 SDF2L1 TRAPPC14 TTI2
Column: fcae056_supplementary_data.docx-2-KIFC1

Genes (39): CAB39 DHH FOXP4 KIF3A MTRR MYC NCAPG NCR2 NDEL1 NDUFB10 NF2 NGLY1 NHP2 NID2 NLE1 NOL9 NPHP4 NTN1 NUDCD2 NUDCD3 NUP37 NUP43 ODC1 OLIG2 ORC2 ORC5 OS9 PAFAH1B2 PAFAH1B3 PARD3 PCDH12 PCDHA4 PCDHA6 PCF11 PCM1 PCOLCE PRR5L SDF2 TTI1
Column: fcae056_supplementary_data.docx-2-MTR

Genes (39): DERL2 FOXP2 INTS15 KIF21A MTHFR PIK3CB PIK3CD PIK3CG PIK3IP1 PIK3R1 PIK3R3 PIK3R4 PIK3R5 PIK3R6 PIKFYVE PKD1 PKD2 PKHD1 PLAA PLXDC1 PMPCA PNPLA2 POC1A POFUT1 PPP2CA PPP2R1A PREX1 PREX2 PRKAA1 PRKAA2 PRKAB1 PRKAB2 PRKAG1 PRKAG2 PRKAG3 PRKCA PRR5 SCYL2 TTC3
Column: fcae056_supplementary_data.docx-2-PIK3C3

Genes (39): C2CD3 DEPTOR FKBP2 KIF20A MTHFD1 PIK3C2G RAD51 RALGAPB RALGDS RAP1A RAPGEF3 RAPGEF4 RASD2 RASSF7 RCAN1 RCOR1 RGL1 RICTOR RMI2 RNF113A RNF149 ROBO1 ROBO3 RPS6KA1 RPS6KB1 RPTOR RRAGA RRAGB RRAGC RRAGD RTEL1 RXYLT1 RYK RYR1 RYR2 RYR3 SCN3A SCRIB TRRAP
Column: fcae056_supplementary_data.docx-2-RAD50

Genes (39): C12orf57 DEPDC7 FILIP1 KIF1A MLST8 NHERF2 PGAP4 PIK3C2B RAB23 SFTPC SH2B3 SKI SLC17A6 SLC22A11 SLC22A8 SLC30A7 SLC35A2 SMC2 SMC4 SNRPE SNX14 SPOP SPRY1 STK25 STK36 STRADB SYVN1 TBR1 TBXT TCL1A TELO2 TMEM107 TMEM17 TMEM80 TNIP2 TNNC1 TOP2B TRIM36 TRIM37
Column: fcae056_supplementary_data.docx-2-SESN3

Genes (39): BUB1 DEPDC4 DNAI3 FGFR2 KIAA1549 MKLN1 PIK3C2A QRFPR SESN2 TUBA4B TUBAL3 TUBB1 TUBB4B TUBB6 TUBB8 TUBD1 TUBE1 TUBG2 TUBGCP2 TUBGCP3 TUBGCP5 TXNDC15 UBA5 UNC119 UNC119B VANGL1 VANGL2 VCP VWA3B WDFY3 WDPCP WDR24 WDR59 WIF1 XRCC1 XXYLT1 ZBTB7A ZFYVE26 ZNF219
Column: fcae056_supplementary_data.docx-2-TUBA4A

Paper: PMC10914449
